Paper: PMC8772851
Source: Rummagene, which extracts columns of genes from supplementary tables. Genes are given as human symbols even where the study used another organism, and not in the table's order.

Column: antioxidants-11-00027.nxml--Gen_Uniprot_ID
Caption: showed a significant correlation (p ≤ 0.05) with a coefficient correlation higher than 0.5 (**Table 4**)  Correlations between antioxidant capacity and peptide quantification obtained from alcalase, bromelain, flavourzyme, and papain treatments on pork liverLOC101341020COL1A1COL3A1ALBLOC100515788CYBALDOBDPYSASS1GRM5RANBP9TSTD2ATPBPEBP1
Genes (17): ALB, ALDH1A1, ALDOB, ASS1, CAT, COL1A1, COL1A2, COL27A1, COL3A1, DPYS, GRM5, GSTO1, PEBP1, RANBP9, RASGRF2, SLC27A5, TSTD2

Column: antioxidants-11-00027.nxml--Gen
Genes (10): ALB, ALDOB, ASS1, COL1A1, COL3A1, DPYS, GRM5, PEBP1, RANBP9, TSTD2
